Paper: PMC6899610
Source: Rummagene, which extracts columns of genes from supplementary tables. Genes are given as human symbols even where the study used another organism, and not in the table's order.

Column: HUMU-40-2221-s002.docx-0-Locus
Caption: Supporting information  Click here for additional data file
Genes (8): BCL11A, HBB, HBD, HBE1, HBG1, HBG2, KLF1, MIPEP
